Source: Rummagene, which extracts columns of genes from supplementary tables. Genes are given as human symbols even where the study used another organism, and not in the table's order.

Genes (9): CD19, CD24, CD34, CD5, CR2, EIF4EBP1, FCER2, PTPRC, SPN
Column: ncomms4273-s1.pdf-4-Antibody
Caption: Supplementary InformationSupplementary Figures 1-10 and Supplementary Tables 1-6

Paper: PMC3929784
